Paper: PMC10298114
Source: Rummagene, which extracts columns of genes from supplementary tables. Genes are given as human symbols even where the study used another organism, and not in the table's order.

Column: genes-14-01173.pdf-0-Causative_Gene_s
Genes (12): B4GALT6, B4GALT7, CHST14, COL12A1, COL1A1, COL1A2, DSE, FKBP14, PLOD1, PRDM5, SLC39A13, ZNF469
